Gene lists read by software from the paper's tables and supplementary files (Rummagene). Names were converted to human gene symbols, whatever the organism studied; row order is not kept.

Genes (7): HOXA7 KMT2B KMT2D METTL3 SOX11 WDR5B WNT7A
Column: sciadv.adg5234_sm.pdf-2-ALOX12

Paper: PMC10854438
